Gene lists read by software from the paper's tables and supplementary files (Rummagene). Names were converted to human gene symbols, whatever the organism studied; row order is not kept.

Genes (1344): A2M A4GALT AARS1 ABCA1 ABCA2 ABCA5 ABCA7 ABCA8 ABCB1 ABCC1 ABCC2 ABCC4 ABCC5 ABI3BP ACAA1 ACE ACHE ACP2 ACTB ACTN1 ACTN4 ACVR1 ACVR2A ACVR2B ADAM10 ADAM12 ADAM15 ADAM17 ADAM19 ADAM22 ADAM8 ADAM9 ADAMTS15 ADAMTSL4 ADCY3 ADCY6 ADCY7 ADCY9 ADORA1 ADRA2A ADRA2C ADRB2 AEBP1 AGPS AGRN AGTR1 AGTR2 AHSG AKAP11 ALCAM ALPL ALPP AMBP AMIGO1 AMIGO2 ANGPT1 ANGPTL1 ANGPTL2 ANGPTL4 ANO5 ANO6 ANO9 ANPEP ANTXR1 AOC3 APCDD1 APLF APLNR APLP1 APLP2 APMAP APOB APOD APOH AQP1 AREG ARSB ARSF ARSL ASAH1 ASPH ATF6B ATG9A ATL1 ATP1A1 ATP1A3 ATP1B1 ATP1B2 ATP1B3 ATP6AP1 ATP6V0A1 ATP6V0A2 ATRN ATRX AXL B3GNT2 B4GALT3 B4GALT5 BACE1 BCAM BCAN BCHE BDNF BGN BIRC6 BMP1 BMPR2 BPNT2 BRI3BP BSCL2 BSG BST1 BST2 BTD BTLA BTN2A1 BTN3A3 C11orf24 C1QTNF2 C1orf159 C3 C4A C4BPA C4BPB C6orf120 CA12 CACHD1 CACNA2D1 CACNA2D2 CACNG6 CADM1 CADM2 CADM3 CADM4 CALCRL CALML5 CALR CALU CANT1 CANX CAPNS1 CASD1 CASP7 CCDC126 CCDC80 CCR4 CCR7 CCT4 CD101 CD109 CD14 CD151 CD160 CD163 CD164 CD180 CD19 CD1B CD1C CD1D CD2 CD200 CD200R1 CD22 CD226 CD244 CD27 CD274 CD276 CD28 CD302 CD33 CD34 CD36 CD37 CD38 CD3D CD3G CD4 CD40 CD40LG CD44 CD46 CD47 CD48 CD5 CD53 CD55 CD58 CD59 CD6 CD63 CD68 CD69 CD7 CD70 CD72 CD74 CD79A CD79B CD80 CD82 CD83 CD84 CD86 CD96 CDC50A CDC50B CDCP1 CDH1 CDH10 CDH11 CDH13 CDH15 CDH17 CDH19 CDH2 CDH3 CDH4 CDH5 CDH6 CDH8 CDH9 CDON CDSN CEACAM1 CEACAM6 CEACAM8 CELSR1 CELSR2 CELSR3 CEMIP2 CERCAM CES1 CFH CGN CHGA CHL1 CHPF2 CHRNA3 CHST11 CHST12 CHST3 CHST6 CHST7 CHSY3 CLCA2 CLCN2 CLCN6 CLDN1 CLDN12 CLDND1 CLEC12A CLEC14A CLEC1A CLEC1B CLEC2B CLEC2D CLEC5A CLN3 CLN5 CLPTM1 CLPTM1L CLTC CLU CMKLR1 CNNM2 CNNM3 CNNM4 CNR2 CNTFR CNTN1 CNTN3 CNTNAP1 CNTNAP2 COL11A1 COL12A1 COL14A1 COL1A1 COL1A2 COL2A1 COL3A1 COL5A1 COL5A2 COL5A3 COL6A1 COL6A2 COL6A3 COL6A6 COL7A1 COLEC12 CP CPD CPM CPVL CPZ CR1 CR2 CRB2 CREG1 CRELD2 CRIM1 CRLF1 CRTAP CSF1 CSF2RB CSPG4 CSPG5 CTNS CTSA CTSC CTSD CTSK CXADR CXCL16 CXCR1 CXCR3 CXCR5 CYBB CYSLTR1 CYTH1 DAG1 DBH DCBLD1 DCBLD2 DCHS1 DCN DCT DDR2 DGCR2 DISP2 DKK3 DMTF1 DMXL2 DNASE1L1 DNER DPEP1 DPP4 DPP7 DPY19L4 DSC2 DSG2 DYNC2H1 ECE1 EDEM3 EDNRA EEF1D EFEMP1 EFNA1 EFNA4 EFNA5 EFNB1 EFNB2 EFNB3 EGFR ELANE ELAPOR2 ELFN1 ELFN2 ELOVL4 ELOVL6 EMB EMILIN1 EMILIN2 EMP1 EMP2 EMP3 ENG ENO1 ENPEP ENPP1 ENPP3 ENPP4 ENTPD1 ENTPD2 ENTPD7 ENTREP3 EPCAM EPDR1 EPHA1 EPHA2 EPHA3 EPHA4 EPHA5 EPHB1 EPHB2 EPHB3 EPHB4 EPX ERAP1 ERAP2 ERBB2 ERBB3 ERGIC2 ERLIN1 ERMP1 ERO1A ERO1B ESAM EVI2A EXOC4 EXTL2 EXTL3 F11R F13A1 F2 F2R F2RL3 F3 F5 FAM171A1 FAM171A2 FAM174A FAM174B FAM20B FAP FAS FAT1 FAT4 FBLN2 FBN1 FBN2 FCAR FCER2 FCGR1A FCGR2A FCGR2B FCGR3A FCGR3B FCGRT FCRL2 FCRL3 FCRL5 FCRL6 FGA FGB FGFR1 FGFR2 FGFR3 FGFR4 FGFRL1 FGL2 FICD FKBP10 FKBP14 FKBP7 FKBP9 FKRP FKTN FLG2 FLNA FLRT1 FLRT2 FLT1 FLT3 FLT4 FN1 FNDC5 FOLR1 FRAS1 FREM2 FSTL1 FZD4 GAA GABRA2 GABRB3 GALNS GALNT1 GALNT11 GALNT5 GAPDH GAPDHS GBA1 GDF15 GDPD5 GFAP GFRA1 GFRA2 GGCX GGT1 GGT5 GGT7 GLA GLB1 GLCE GLG1 GLT8D1 GLT8D2 GMPPB GMPS GNPTAB GNPTG GNS GOLIM4 GOLM1 GOLM2 GP5 GPC1 GPC4 GPC5 GPI GPM6B GPNMB GPR107 GPR132 GPR155 GPR174 GPR176 GPR39 GPR65 GPRC5A GREM1 GRIA2 GRID1 GRIK3 GRN GUSB GXYLT1 GZMH HEG1 HEPACAM HEPACAM2 HEXA HEXB HFE HGSNAT HHIP HHLA2 HLA-A HLA-B HLA-C HLA-DPA1 HLA-DPB1 HLA-DQA1 HLA-DQA2 HLA-DQB1 HLA-DQB2 HLA-DRA HLA-DRB1 HLA-DRB5 HLA-E HLA-F HMCN1 HNRNPK HNRNPU HP HPX HS2ST1 HS6ST1 HSD11B1 HSD17B2 HSP90AA1 HSP90AB1 HSP90B1 HSPA13 HSPA8 HSPD1 HSPG2 HTR1D HTR2B HYAL2 HYOU1 ICAM1 ICAM2 ICAM3 ICAM5 IDH2 IFI30 IFNAR1 IFNAR2 IFNGR1 IGDCC4 IGF1R IGF2R IGFBP3 IGLON5 IGSF1 IGSF3 IGSF8 IL10RA IL10RB IL13RA1 IL13RA2 IL17D IL17RA IL17RB IL17RD IL18R1 IL1R1 IL1R2 IL1RAP IL27RA IL2RA IL2RB IL2RG IL36R IL4I1 IL4R IL5RA IL6ST IL7R INHBE INSR INTS12 ISLR ITFG1 ITGA1 ITGA10 ITGA11 ITGA2 ITGA2B ITGA3 ITGA4 ITGA5 ITGA6 ITGA7 ITGA8 ITGA9 ITGAE ITGAL ITGAM ITGAV ITGAX ITGB1 ITGB2 ITGB3 ITGB4 ITGB5 ITGB6 ITGB7 ITGB8 ITIH2 ITM2B ITPR1 ITPR3 ITPRIP JAG1 JAG2 JAM2 JAM3 KCNA3 KCNE3 KCNH2 KCNK17 KIAA0319L KIAA1549 KIDINS220 KIR2DL3 KIR3DL1 KIRREL1 KIT KITLG KLRB1 KLRC1 KLRF1 KLRG1 KNG1 KRT1 L1CAM LAIR1 LAMA1 LAMA2 LAMA3 LAMA4 LAMA5 LAMB1 LAMB2 LAMB3 LAMC1 LAMC2 LAMP1 LAMP2 LAMP3 LDLR LEMD2 LEPR LGALS3BP LGMN LIFR LILRA1 LILRA5 LILRB1 LIPA LIPE LIPG LMAN2 LMAN2L LMBRD1 LMBRD2 LMF2 LMNA LNPEP LOX LOXL4 LPAR5 LRFN1 LRP1 LRP10 LRP11 LRP12 LRP1B LRP2 LRP4 LRP5 LRPAP1 LRRC15 LRRC25 LRRC32 LRRC4B LRRC8A LRRC8B LRRC8C LRRN1 LRRN4CL LSAMP LTB LTB4R LTBP1 LTBP3 LTBR LTF LUM LY6K LY75 LY9 LYPD3 LZTFL1 M6PR MAN2A1 MAN2A2 MAN2B1 MAN2B2 MARCKS MBTPS2 MCAM MCEMP1 MCOLN1 MDGA1 MEGF8 MERTK MET METTL9 MFAP3 MFAP3L MFAP4 MFAP5 MFGE8 MFNG MFSD8 MGAT4B MGAT5 MGAT5B MIA3 MICA MICB MINPP1 MME MMGT1 MMP13 MMRN1 MOXD1 MPHOSPH9 MPO MPZ MPZL1 MPZL2 MR1 MRC1 MRC2 MRGPRF MS4A1 MSLN MSR1 MST1R MUC16 MUC4 MXRA5 MXRA8 MYH11 MYH9 MYL6B MYOF MYORG NAAA NAALADL2 NAGA NAGLU NAGPA NAV2 NCAM1 NCAM2 NCEH1 NCLN NCR3 NCSTN NEGR1 NELL1 NEO1 NEU1 NFASC NID2 NKTR NLGN1 NLGN2 NLGN4X NMUR1 NOCT NOMO3 NOP56 NOTCH1 NOTCH2 NPC1 NPR1 NPR2 NPR3 NPTN NPTX1 NPTX2 NPY1R NRCAM NRP1 NRP2 NT5E NTM NTN3 NTNG1 NTRK1 NTRK2 NTRK3 NTSR1 NUP210 NXPH4 OGFOD1 OGN OLFM1 OLFML2A OLFML2B OLFML3 OLR1 OPCML ORM1 OSCAR OSMR OSTM1 P2RX1 P2RX4 P2RX7 P2RY10 P2RY11 P3H1 P4HA1 P4HA2 PA2G4 PACC1 PANX1 PARM1 PBXIP1 PCBP2 PCBP3 PCDH1 PCDH15 PCDH17 PCDH18 PCDH19 PCDH20 PCDH7 PCDH9 PCDHA10 PCDHA11 PCDHA6 PCDHGA12 PCDHGA8 PCDHGA9 PCDHGB1 PCDHGB4 PCDHGB5 PCDHGB7 PCDHGC3 PCDHGC5 PCYOX1 PDCD1 PDCD1LG2 PDE4B PDGFRA PDGFRB PEAR1 PECAM1 PFN1 PGAP1 PGAP6 PGS1 PHB2 PI16 PIGG PIGN PIGS PIGT PILRA PKD2 PKHD1L1 PLA2G3 PLA2R1 PLAT PLAU PLAUR PLBD1 PLBD2 PLD3 PLD4 PLOD1 PLOD2 PLOD3 PLP2 PLTP PLVAP PLXDC1 PLXNA1 PLXNA2 PLXNA3 PLXNA4 PLXNB1 PLXNB2 PLXNB3 PLXNC1 PLXND1 PMEPA1 PNPLA6 PODXL PODXL2 POFUT2 POFUT4 POGLUT3 POMT1 POMT2 PON1 PON2 POPDC1 POSTN PPIB PPM1L PPT1 PPT2 PRELP PRF1 PRG2 PRKCSH PRNP PROCR PROM1 PROM2 PRSS23 PRSS35 PSAP PTAFR PTBP1 PTCH1 PTGER2 PTGER3 PTGFRN PTGIR PTGS2 PTK7 PTPRA PTPRB PTPRC PTPRD PTPRF PTPRG PTPRJ PTPRK PTPRM PTPRQ PTPRS PTPRZ1 PTTG1IP PVR PXDC1 PXDN QSOX1 QSOX2 RAB5C RAET1G RALY RAMP3 RCN1 RCN3 RECK RELL1 RERG RET RFNG RHBDF2 RNF13 RNF130 RNF149 ROBO1 ROR1 ROR2 RPL18 RPL27A RPL28 RPL3 RPL35 RPL35A RPL37A RPL9 RPLP2 RPN1 RPN2 RPS15A RPS23 RSL1D1 RTN4 RTN4R RYK RYR3 S1PR1 S1PR2 S1PR3 S1PR4 S1PR5 SCAP SCARA3 SCARA5 SCARB1 SCARB2 SCARF2 SCN2A SCN2B SCN4B SCN7A SCNN1D SDK1 SDK2 SEC22B SEL1L SEL1L3 SELL SELP SELPLG SEMA3A SEMA3C SEMA4A SEMA4B SEMA4C SEMA4D SEMA4F SEMA4G SEMA5A SEMA6B SEMA7A SERINC1 SERPINA1 SERPINA3 SERPINB2 SERPINE2 SERPINF1 SERPING1 SERPINH1 SERPINI1 SEZ6L2 SGCB SGCD SGCE SGCZ SIDT2 SIGLEC1 SIGLEC10 SIGLEC12 SIGLEC5 SIGLEC6 SIGLEC7 SIGLEC9 SIL1 SIRPA SIRPB1 SIRPG SLAMF1 SLAMF6 SLAMF7 SLC11A2 SLC12A2 SLC12A5 SLC12A6 SLC12A7 SLC12A9 SLC14A1 SLC15A2 SLC15A3 SLC15A4 SLC19A1 SLC19A2 SLC1A3 SLC1A4 SLC1A5 SLC22A16 SLC22A23 SLC22A4 SLC22A5 SLC23A2 SLC26A2 SLC26A5 SLC26A6 SLC29A1 SLC29A2 SLC29A4 SLC2A1 SLC2A13 SLC2A4 SLC2A5 SLC2A9 SLC36A4 SLC38A1 SLC38A12 SLC38A6 SLC38A9 SLC39A10 SLC39A14 SLC39A6 SLC39A8 SLC3A2 SLC43A1 SLC43A3 SLC44A1 SLC44A2 SLC44A5 SLC45A2 SLC45A4 SLC46A1 SLC4A2 SLC4A7 SLC5A1 SLC5A3 SLC6A11 SLC6A14 SLC6A15 SLC6A2 SLC6A6 SLC6A8 SLC6A9 SLC7A1 SLC7A2 SLC7A5 SLC8A1 SLC9A1 SLC9A7 SLC9A9 SLC9D1 SLCO2A1 SLCO3A1 SLCO4A1 SLCO4C1 SLIT2 SLIT3 SLITRK2 SLITRK3 SLITRK4 SLITRK6 SMO SMPD1 SMPDL3B SNRPD2 SORCS1 SORCS2 SORL1 SORT1 SPANXB1 SPPL2A SPPL2B SPRING1 SSR1 SSR2 ST14 ST3GAL1 ST3GAL4 ST3GAL5 ST3GAL6 ST6GALNAC3 ST8SIA4 STAB1 STEAP4 STIM1 STS STT3A STT3B SUCNR1 SULF1 SULF2 SUMF1 SUSD1 SUSD2 SUSD5 SV2A SYPL1 TACSTD2 TAGLN2 TBXA2R TCTN2 TEK TEN1 TF TFPI TFPI2 TFRC TGFB1 TGFBR2 TGFBR3 THBD THBS1 THBS2 THBS3 THRB THSD1 THSD4 THSD7A THY1 TIE1 TIGIT TIMP1 TLL1 TLL2 TLR1 TLR2 TLR3 TLR4 TLR9 TM2D1 TM2D3 TM9SF1 TM9SF3 TMC7 TMED4 TMED7 TMED9 TMEFF1 TMEM106B TMEM106C TMEM131 TMEM132A TMEM132B TMEM132E TMEM156 TMEM179B TMEM181 TMEM200B TMEM25 TMEM26 TMEM63A TMEM63B TMEM63C TMEM87A TMEM87B TMEM9 TMIGD2 TMPRSS5 TMX3 TMX4 TNC TNFRSF11A TNFRSF11B TNFRSF13B TNFRSF14 TNFRSF17 TNFRSF1A TNFRSF21 TNFRSF25 TNFRSF8 TNFRSF9 TNFSF18 TNXB TOR1AIP1 TOR1AIP2 TOR1B TOR3A TPBG TPI1 TPP1 TPTE TRAP1 TRHDE TRHR TRPC6 TRPV2 TSHR TSPAN1 TSPAN13 TSPAN14 TSPAN15 TSPAN18 TSPAN2 TSPAN3 TSPAN31 TSPAN33 TSPAN4 TSPAN6 TSPAN8 TSPAN9 TTC17 TTYH2 TTYH3 TUBA4A TUBB TUBB6 TXNDC15 TYR TYRO3 TYRP1 UBA1 UGGT1 UGGT2 UGT1A9 UGT8 ULBP2 ULBP3 UNC5A UNC5B UNC5C UQCRC2 UST VAMP5 VASN VCAM1 VCAN VDAC1 VDAC2 VEGFC VIM VIPR1 VNN1 VNN2 VSTM1 VTN VWF WDR13 WNT11 WNT5A WNT5B XRCC6 YWHAQ ZC3HAV1 ZDHHC23 ZDHHC5 ZNF844 ZP4
Column: 13059_2021_2513_MOESM4_ESM.xlsx-Surfaceome-gene_id; 13059_2021_2513_MOESM10_ESM.xlsx-surfaceome_CB2_RV_vs_mock-gene; 13059_2021_2513_MOESM6_ESM.xlsx-Surfaceome_mock_vs_input-id; 13059_2021_2513_MOESM8_ESM.xlsx-Surfaceome_RV_vs_mock-id
Caption: established algorithms for evaluating on-target [31] and off-target [32] activities. The genome-wide library contained 18,**4**  Additional file 4. Design of surfaceome CRISPR library

Genes (8): IFIT1 IFIT2 IFIT3 ISG15 ISG20 OAS1 OAS2 OAS3
Column: 13059_2021_2513_MOESM2_ESM.docx-4-Genes
Caption: Master Mix (New England BioLabs, NEB, Ipswich, MA, USA) using customized primers (Additional file **2**)  Additional file 2: Supplementary Tables. Table S1. Primers for construction of CRISPR library and RNA-Seq analyses. Table S2. Primers for construction of sgRNA plasmid. Table S3. Primers for PCR amplification of sgRNA targeted sites for T7E1 analyses. Table S4. RV-B14-specific or RV universal primers for Taqman RT-qPCR. Table S5. Primers for RT-qPCR. Table S6. siRNA sequences. Table S7. Codon-optimized DNA sequences of OLFML3 gene. Table S8. Codon-optimized DNA sequences of RAB5C gene

Paper: PMC8532573
